Paper: PMC9514886
Source: Rummagene, which extracts columns of genes from supplementary tables. Genes are given as human symbols even where the study used another organism, and not in the table's order.

Column: 11403_2022_Article_371.nxml--Country_1
Caption: unit root tests (ADF, PP, and KPSS), the results of which appear in Table **1**  Unit root test resultsHUIEITLTLULVMTNLPLPTROSESISKUK
Genes (8): BCAM CALR DKK1 F2 LTA MCAT SI UCK2
